Source: Rummagene, which extracts columns of genes from supplementary tables. Genes are given as human symbols even where the study used another organism, and not in the table's order.

Genes (7): ANGPTL4 AQP1 FOS GDPD2 SELP ST8SIA3 TSHR
Column: mmc1.xlsx-Table_S1-Table_S1_Primer_sequences_for_qRT-PCR

Genes (15): ADIPOQ ANGPTL4 AQP1 CAMK2B FOS GDPD2 HS3ST5 IGH LPIN2 LYPLA2 MMP1 SELP SLC35A2 ST8SIA3 TSHR
Column: mmc1.xlsx-Table_S4-Unnamed_3

Genes (15): ADIPOQ ANGPTL4 AQP1 ARSI ATP10B CAMK2A FOS GDPD2 GPAT2 HS3ST5 LYPLA2 PLA2G4C SLC13A1 ST8SIA3 TSHR
Column: mmc1.xlsx-Table_S6-Table_S6_The_correlation_analysis_between_differential_genes_and_differential_metabolite

Paper: PMC12002774
